Gene lists read by software from the paper's tables and supplementary files (Rummagene). Names were converted to human gene symbols, whatever the organism studied; row order is not kept.

Genes (18): GABRG1, ADH4, CHRM2, ALDH1A1, ADH7, SLC6A3, OPRM1, GABRA2, MAOA, ADH5, POMC, HTR1B, DDC, OPRK1, ADH1B, SOX10, BDNF, GRIN2A
Column: 403_2019_Article_1915.nxml--Gene
Caption: Out of the 23 SNPs investigated, the genotype distribution of rs**1**  Effect allele frequency distribution of the investigated SNPsPOMCsDOMRECPOMCGABRG1GABRA2ADH5ADH4ADH1BADH7SLC6A3HTR1BOPRM1DDCCHRM2OPRK1ALDH1A1BDNFGRIN2AMAOA

Paper: PMC6594982
